Paper: PMC12562029
Gene lists read by software from the paper's tables and supplementary files (Rummagene). Names were converted to human gene symbols, whatever the organism studied; row order is not kept.

Column: biomolecules-15-01370.nxml-Table_1-Gene
Genes (7): MSH6 PMS2 EXO1 MLH1 MLH3 MSH2 MSH3
